Gene lists read by software from the paper's tables and supplementary files (Rummagene). Names were converted to human gene symbols, whatever the organism studied; row order is not kept.

Genes (2069): AADACL4 AATF ABCA12 ABCA13 ABCA4 ABCA7 ABCB10 ABCB4 ABCC11 ABCC12 ABCC8 ABCG8 ABHD12 ABI3BP ABL1 ABR ABTB2 ACKR3 ACMSD ACO1 ACO2 ACOX3 ACSF2 ACSM1 ACSM6 ACTL8 ACTN1 ACTR10 ACYP1 ADAM10 ADAM12 ADAM17 ADAM18 ADAM19 ADAM22 ADAM29 ADAM7 ADAMTS12 ADAMTS14 ADAMTS17 ADAMTS20 ADAMTS3 ADAMTS6 ADAMTS9 ADAMTSL3 ADARB1 ADARB2 ADCY1 ADCY10 ADCY2 ADCY8 ADD2 ADGB ADGRB3 ADGRD1 ADGRV1 ADH1A ADH1B ADH1C ADH4 ADH6 ADORA1 ADORA3 ADRA1A ADRA1B AFAP1 AFAP1L1 AFAP1L2 AFF1 AFF3 AFG3L2 AFM AGAP1 AGBL1 AGBL4 AGMO AGO2 AHRR AJAP1 AK7 AK8 AKAP12 AKAP6 ALCAM ALDH1L1 ALDH1L2 ALDOB ALK ALOX12B ALPK1 ALS2CL ALX4 AMACR AMZ1 ANGPT1 ANGPT2 ANGPT4 ANGPTL5 ANK1 ANK2 ANK3 ANKFN1 ANKMY2 ANKRD11 ANKRD46 ANKRD50 ANKRD55 ANKS1B ANO1 ANO10 ANO2 ANO3 ANTXR1 ANXA2 ANXA4 AOAH AOX1 AP1B1 AP1S3 AP3M1 APBB2 APOBEC3C APOBEC4 APOL6 APP ARAP1 ARGFX ARHGAP15 ARHGAP22 ARHGAP25 ARHGAP26 ARHGAP44 ARHGAP9 ARHGEF11 ARHGEF28 ARHGEF3 ARK2C ARL6 ARL6IP6 ARMC5 ARMC7 ARMH4 ARNT2 ARPC5 ARSB ARSG ART4 ASAP1 ASAP2 ASB3 ASIC2 ASPH ASTN2 ASZ1 ATF6B ATF7IP ATP2B2 ATP8A1 ATP8A2 ATP8B1 ATRAID ATXN1 ATXN10 ATXN7L1 AUTS2 AVEN B4GALNT3 B4GALT6 BABAM2 BACE2 BACH2 BAIAP2L1 BAZ2B BBS9 BBX BCKDK BCL11B BCL2 BCL7C BDKRB2 BEST1 BICC1 BICD1 BLM BMERB1 BMP7 BMPR1B BNC2 BPI BPIFB3 BRAF BRIP1 BRWD1 BST1 BTBD9 BZW2 C16orf89 C1QTNF1 C1QTNF2 C1S C1orf198 C2CD2 C2orf42 C3 C6 CA10 CABCOCO1 CACFD1 CACHD1 CACNA1A CACNA1C CACNA1E CACNA1G CACNA1H CACNA2D1 CACNA2D3 CACNA2D4 CACNB2 CACNB4 CACNG2 CACUL1 CADM1 CADM2 CADM4 CADPS CADPS2 CALB2 CALCB CALN1 CAMK1D CAMK2A CAMK2D CAMK4 CAMKMT CAMTA1 CAMTA2 CAP2 CAPN3 CAPN7 CAPN9 CARD19 CARMIL1 CARMIL3 CASP10 CASP3 CASP5 CASP7 CASZ1 CATSPER4 CATSPERE CBLN2 CBX2 CBX5 CC2D2A CCDC112 CCDC127 CCDC146 CCDC148 CCDC181 CCDC25 CCDC3 CCDC33 CCDC50 CCDC54 CCDC6 CCDC60 CCDC68 CCDC80 CCDC81 CCDC85A CCDC88C CCDC91 CCM2 CCND2 CCNJL CCNT2 CCR4 CCR9 CD101 CD163 CD22 CD226 CD44 CD48 CD82 CD8B CDC123 CDC73 CDH11 CDH12 CDH13 CDH15 CDH18 CDH19 CDH23 CDH4 CDH8 CDH9 CDK14 CDK18 CDK8 CDKAL1 CDKL1 CDR2L CDYL CDYL2 CELA2B CELF4 CELF5 CENPP CENPV CEP112 CEP126 CEP128 CEP152 CEP162 CEP170B CEP20 CEP57 CEP85 CERK CERKL CERS6 CFAP161 CFAP206 CFAP300 CFAP54 CFAP58 CFAP61 CFB CFTR CGN CHAMP1 CHAT CHCHD5 CHCHD6 CHGB CHIA CHMP1A CHMP4A CHMP4B CHN1 CHRM2 CHRM3 CHRNA1 CHRNA2 CHRNA7 CHRNB3 CHST11 CHST8 CHST9 CHSY3 CHUK CIAO2A CIPC CLCA2 CLCNKA CLEC1A CLINT1 CLIP2 CLMB CLMN CLMP CLNS1A CLPB CLSTN2 CLTCL1 CLUL1 CLVS1 CMIP CMKLR1 CMTM8 CMYA5 CNBD1 CNGB1 CNGB3 CNIH3 CNKSR3 CNN1 CNNM4 CNRIP1 CNTFR CNTLN CNTN3 CNTN4 CNTN5 CNTNAP2 CNTNAP5 COBL COG3 COL11A1 COL15A1 COL16A1 COL1A2 COL22A1 COL23A1 COL24A1 COL27A1 COL3A1 COL4A4 COL5A1 COL6A3 COL6A5 COL6A6 COLEC10 COLEC12 COMMD10 COP1 COPS3 CORO2B CORO7 CORT CPD CPEB2 CPEB4 CPED1 CPNE4 CPNE7 CPO CRBN CREB1 CREB3L2 CREB5 CREG2 CRIM1 CRLF1 CRMP1 CRY2 CRYL1 CRYM CSDC2 CSF1R CSK CSMD1 CSMD2 CSN1S1 CSNK1A1 CSNK2A2 CSTF3 CTBP2 CTCFL CTIF CTNNA1 CTNNA2 CTNNA3 CTNNBIP1 CTNND2 CTPS1 CTTNBP2NL CUL1 CUL2 CUL9 CUX2 CWF19L1 CYLC2 CYP1A2 CYP3A4 CYRIA CYYR1 DAAM1 DAB1 DAB2IP DACH1 DACT3 DAPK1 DAPP1 DCAF6 DCAKD DCC DCLK1 DDA1 DDAH1 DDR2 DDX10 DDX21 DDX55 DEAF1 DEFB119 DEFB125 DENND1A DEPDC1 DEPDC5 DEPTOR DESI2 DFFB DGKB DGKG DGKH DGKI DGUOK DHDDS DHRS11 DICER1 DIPK1B DIS3L2 DISC1 DLG2 DMC1 DMP1 DMRT1 DNA2 DNAH1 DNAH11 DNAH2 DNAH3 DNAH7 DNAH8 DNAH9 DNAI2 DNAI7 DNAJC11 DNAJC27 DNAL1 DNM3 DNMT3A DNMT3B DNMT3L DOCK1 DOCK2 DOCK3 DOCK4 DOCK8 DOK6 DOK7 DOT1L DPF3 DPP6 DPYD DPYS DRD2 DRD3 DSCAM DSCAML1 DSG3 DTNB DYDC1 DYM DYRK2 DYSF EAF1 EBF2 ECM2 EEF2K EEFSEC EEPD1 EFCAB7 EFHD1 EFNA3 EFNA5 EGFR EHD4 EHMT1 EIF2AK2 EIF4E3 EIF4ENIF1 ELAVL2 ELFN2 ELL ELMO1 ELN ELOVL4 ELP1 ELP2 ELP4 EML4 EML5 ENAH ENOPH1 ENOX1 ENPP1 ENPP2 ENPP3 ENPP6 EP300 EPB41L2 EPB41L4A EPCAM EPG5 EPHA4 EPHA6 EPHB1 EPHB2 EPHB4 EPN2 EPS8L2 EPSTI1 ERBB4 ERC1 ERC2 ERG ERLEC1 ERO1B ESM1 ESR1 ESR2 ESRRG ETNPPL ETS1 ETV1 ETV3L ETV6 EXOC2 EXOC4 EXT1 EYA4 EZH2 F2 F2RL2 F5 FAAH FADS2 FAF1 FAIM2 FAM107B FAM110B FAM114A1 FAM131C FAM135B FAM13A FAM13C FAM162B FAM171B FAM217A FAM3B FAM76B FAM78B FANCA FANCD2 FARP1 FARS2 FAT1 FBLN2 FBLN5 FBLN7 FBN2 FBN3 FBXL19 FBXL7 FBXW8 FCHSD2 FER1L6 FGD3 FGD4 FGF12 FGF14 FGFR2 FGGY FGL1 FHDC1 FHIT FHOD3 FIGN FKTN FLACC1 FLNB FLT1 FMN1 FMN2 FMNL2 FNDC1 FNDC3B FOXN2 FOXP1 FOXP2 FRAS1 FREM2 FRMD4A FRMD4B FRMD6 FRMPD2 FRY FRYL FST FSTL1 FSTL4 FSTL5 FTO FUT2 FUT8 FUT9 GABBR2 GABRA4 GABRB1 GABRB3 GABRG3 GABRP GALNS GALNT10 GALNT12 GALNT13 GALNT16 GALNT17 GALNT18 GALNT8 GALNTL5 GAN GAREM1 GARNL3 GBA3 GCC2 GCG GCH1 GCKR GCM2 GFOD1 GFRA1 GGNBP2 GIMAP7 GINS1 GLB1L2 GLI1 GLI3 GLIS1 GLIS3 GLO1 GLP2R GLRA3 GLS GLUD1 GLUL GMDS GMPS GNA12 GNA15 GNAO1 GNAQ GNB1L GNE GNG4 GNLY GOLT1A GOPC GOSR2 GPC5 GPC6 GPD2 GPM6A GPR139 GPR155 GPR158 GPRC5B GRAMD1B GRB10 GRIA1 GRIA4 GRID1 GRIK1 GRIK2 GRIK4 GRIK5 GRIN2B GRIN3A GRIP1 GRK3 GRK5 GRM7 GRM8 GSG1L GSK3B GSR GSTCD GTF2IRD1 GTF3C4 GTPBP1 GUCY1A2 GUCY2C GYPC HABP2 HAL HAO1 HDAC4 HDAC7 HDAC9 HDC HEATR1 HELB HELZ2 HERC4 HERPUD1 HERPUD2 HGS HHAT HIKESHI HIP1 HIVEP3 HK1 HK2 HKDC1 HLF HMCN1 HMGN3 HNRNPD HNRNPDL HOMER1 HPN HPSE2 HRH1 HROB HS3ST2 HS3ST4 HSD17B12 HSD17B14 HSD17B2 HSD17B4 HSP90B1 HSPA12A HSPA12B HSPA1L HSPA8 HSPG2 HTR3A HUNK IAH1 ICA1 IDO2 IFI27L1 IFT172 IFT27 IGDCC3 IGF2BP3 IGFBP7 IKZF2 IKZF3 IL15RA IL18RAP IL19 IL1RAP IL21R IL27RA IL38 ILDR1 ILKAP IMMP2L IMPA2 INCENP INO80 INSC IPCEF1 IPO8 IQGAP2 IRAG1 IRAK4 IRF8 IRX1 ISM2 ISOC1 ITCH ITFG1 ITGA11 ITGA7 ITGA9 ITGAD ITGAM ITGAX ITGB5 ITGB6 ITGB8 ITK ITPR1 ITPRID1 ITPRIPL1 ITSN1 IWS1 JAGN1 JAK1 JAK2 JAKMIP1 JARID2 JAZF1 JDP2 KALRN KANK4 KARS1 KAT2B KAT8 KATNAL1 KBTBD3 KCNAB1 KCNB2 KCNC3 KCND3 KCNE1 KCNG2 KCNG3 KCNH5 KCNIP4 KCNJ12 KCNJ6 KCNK2 KCNK3 KCNK9 KCNMA1 KCNMB2 KCNMB3 KCNN3 KCNQ1 KCNQ3 KCNQ5 KCNT1 KCNT2 KCTD11 KCTD13 KDM2A KDM4B KDM4C KDM5B KHDRBS3 KIAA0825 KIAA1217 KIAA1549 KIF13B KIF16B KIF1A KIF26B KIF3C KIF6 KIFC1 KIFC3 KIRREL1 KIRREL3 KIT KIZ KLF5 KLHL1 KLHL32 KLHL7 KLHL8 KNL1 KRAS KREMEN1 KRT4 KRT71 KRT74 KRT82 KSR2 KYNU L3HYPDH L3MBTL2 L3MBTL3 L3MBTL4 LACTB2 LAD1 LAMA1 LAMA2 LAMA4 LARGE1 LARP1 LARS2 LBR LCE5A LCLAT1 LCORL LDB2 LDLRAD3 LDLRAD4 LEKR1 LEMD3 LEPR LGR4 LGR5 LHFPL3 LHFPL6 LILRB4 LIMCH1 LIMK1 LIMS1 LIN7A LINGO2 LIPC LIPG LMO1 LMTK2 LMX1A LMX1B LONP2 LONRF1 LONRF2 LOXL1 LOXL2 LPAR1 LPP LRBA LRFN2 LRMDA LRP1B LRP2 LRRC4C LRRC59 LRRC7 LRRC74A LRRC8D LRRIQ3 LRTM2 LSAMP LSM1 LSMEM1 LSP1 LSS LTBP1 LTBP2 LTBP4 LTN1 LUC7L3 LURAP1L LYAR LYN LYPD6B LYZL2 LZIC MACC1 MACROD1 MACROD2 MAD1L1 MADD MAGI1 MAGI2 MAP2K6 MAP3K1 MAP3K13 MAP3K20 MAP3K5 MAP4K5 MAP6 MAPK10 MAPK8 MAPKAP1 MAPKAPK2 MAPKBP1 MARCO MARK3 MASP1 MAST4 MAT1A MB21D2 MBNL1 MBNL2 MBOAT2 MCC MCHR1 MCM3AP MCM8 MCPH1 MCTP1 MCTP2 MCU MCUB MDGA1 MDGA2 MDH1B MDM4 MECOM MECR MEGF10 MEGF11 MEGF6 MEI1 MEIS1 MEOX2 MERTK METTL15 METTL16 METTL24 MFHAS1 MGAT3 MGAT4A MGAT4C MGAT5B MGRN1 MIA2 MICB MICU1 MIDEAS MINK1 MISO1 MITF MLLT3 MLXIP MMP10 MMP16 MMP20 MMP7 MN1 MOB3B MORC1 MORN1 MORN5 MPDU1 MPHOSPH8 MPP7 MPPE1 MPZL1 MRC1 MROH7 MROH9 MRPL33 MRPL48 MRPL58 MRRF MRTFA MS4A10 MSGN1 MSH2 MSH4 MSI2 MSRA MSRB3 MTA2 MTAP MTDH MTFMT MTHFD1L MTMR14 MTMR2 MTMR6 MTMR7 MTMR9 MTR MTUS1 MTUS2 MUC17 MUC4 MUCL1 MYBPC3 MYBPH MYH9 MYLK4 MYO15A MYO16 MYO1E MYO3A MYO3B MYO5C MYO6 MYO9B MYOCD MYOF MYOM3 MYPN MYRF MYRIP MYT1L N4BP1 N4BP2 N4BP2L2 NAA35 NAALADL2 NACC1 NAF1 NALCN NALF1 NANS NAP1L1 NAPEPLD NAV2 NAV3 NBAS NBEA NCALD NCAM1 NCAPD2 NCAPH NCBP3 NCKAP1L NCKAP5 NCOA1 NCOR1 NDC80 NDST1 NDST3 NDST4 NEBL NEDD4L NEK9 NELL1 NELL2 NF1 NFASC NFATC1 NFATC4 NFIA NFIB NGEF NGF NHLRC2 NIBAN3 NINL NIT2 NKAIN2 NKAIN3 NKD1 NKTR NLGN1 NMB NOL10 NOL4 NOL8 NOS1 NOSTRIN NOX3 NPAP1 NPAS2 NPAS3 NPR1 NPTXR NQO2 NR3C2 NR5A2 NRG1 NRG2 NRG3 NRIP1 NRP1 NRP2 NRXN1 NRXN3 NSG2 NT5C2 NT5C3A NT5M NTF3 NTM NTN1 NTRK2 NTRK3 NUBPL NUDCD1 NUFIP1 NUGGC NUP42 NUS1 NXF1 NXN NXPH1 NYAP2 NYNRIN OAF OCA2 OGA OGFR OLA1 OLFM1 OLFM3 ONECUT2 OPCML OPRM1 OR10AD1 OR2AE1 OR2L13 OR4D1 OR51G1 OR52D1 OR9Q1 OSBPL10 OSBPL3 OSBPL6 OSBPL9 OSMR OSTN OTULIN OTULINL OXSR1 P2RY6 PACRG PACSIN2 PAG1 PAH PAK5 PALLD PALM2AKAP2 PAM PANK1 PAPLN PAPPA PARD3B PARP11 PARP4 PARVG PASK PATJ PAX2 PAX3 PAX5 PAX7 PAX8 PBX3 PCCA PCDH15 PCDH17 PCDH9 PCLAF PCLO PCM1 PCSK5 PCSK6 PCTP PDE10A PDE1C PDE2A PDE4C PDE4D PDE6A PDE7B PDE8A PDE8B PDE9A PDGFRA PDGFRB PDGFRL PDIA2 PDILT PDSS2 PDZD2 PEBP4 PEMT PER3 PGGT1B PGM1 PHACTR1 PHF21A PHF21B PHLDB2 PHYH PHYHIPL PIAS4 PIBF1 PID1 PIEZO2 PIGL PIGT PIK3C2G PIK3R4 PIP4K2A PIP4P1 PIP5K1B PIP5K1C PISD PITPNC1 PITPNM2 PKD1L1 PKD2 PKHD1 PKIB PKP4 PLA1A PLA2G2C PLA2G5 PLA2R1 PLAAT2 PLAAT5 PLAGL1 PLCB1 PLCB4 PLCG2 PLCH1 PLCXD2 PLCXD3 PLCZ1 PLEKHA5 PLEKHA6 PLEKHG1 PLEKHH2 PLEKHM1 PLEKHM3 PLG PLPP3 PLS1 PLSCR1 PLTP PLXDC2 PLXNA2 PLXNA4 PMEPA1 PMM1 PMM2 PNPLA1 POLD3 POLG2 POLR1E POLR2G POMK PON1 PON2 POP1 POR POT1 POU2F3 POU6F2 PPA2 PPARG PPCDC PPFIBP1 PPIC PPM1E PPME1 PPP2R2C PPP2R5C PPP3CA PRB2 PRDM16 PRDM7 PREP PREX1 PRKAG2 PRKCA PRKCE PRKCQ PRKD1 PRKG1 PRKN PROM1 PROM2 PRORP PRPSAP2 PRR16 PRRC2C PRSS48 PRTFDC1 PRTG PRXL2A PSD3 PSEN1 PSMC1 PSMD14 PSME4 PSTPIP1 PTER PTGDR PTGDR2 PTGER3 PTGR1 PTK2 PTK2B PTK6 PTPDC1 PTPN12 PTPN14 PTPN2 PTPN3 PTPN5 PTPRA PTPRC PTPRD PTPRE PTPRK PTPRM PTPRN2 PTPRR PTPRT PTTG1 PUM1 PUS10 PVALB PXDC1 PXDNL QRSL1 QSOX1 QTGAL R3HDM2 RAB22A RAB27A RAB27B RAB2B RAB30 RAB31 RAB38 RAB3C RAB6B RABGEF1 RAD51B RAI1 RALA RALGAPA1 RALGAPA2 RALYL RANBP3L RANBP9 RANGAP1 RAP1GDS1 RAPGEF3 RAPGEF4 RAPGEF5 RAPH1 RASGEF1B RASGRF1 RASGRF2 RASGRP3 RASGRP4 RASSF6 RAVER2 RBFOX1 RBKS RBM28 RBMS1 RBMS3 RBP2 RBPMS RCBTB1 RCSD1 RCVRN RDH10 RDH16 RECK REG4 RELN RERE RFC4 RFLNA RFTN1 RFWD3 RFX6 RFX7 RGL1 RGR RGS1 RGS20 RGS21 RGS6 RGS7 RHBG RHOBTB3 RIDA RIGI RIMBP2 RIMS1 RIN2 RIN3 RIPK1 RIT2 RNF144A RNF216 RNF220 RNPEP ROBO1 ROR1 RORA RPA3 RPAP3 RPE65 RPF2 RPH3AL RPS18 RPS6KA2 RREB1 RSAD1 RSF1 RSPO2 RSPO3 RSRP1 RSU1 RTBDN RTN4RL1 RTTN RUNX1 RUNX2 RUVBL1 RYR1 RYR2 RYR3 SAA4 SACK1D SAMD12 SAMD3 SAMD4A SASH1 SAXO1 SCD5 SCG2 SCGN SCHIP1 SCLT1 SCLY SCN1A SCN9A SCNN1A SCRIB SCRN3 SCTR SCUBE1 SDK1 SEC16B SEC63 SEMA3A SEMA3E SEMA5A SEPHS1 SEPTIN9 SERGEF SERPINA1 SERPINA6 SERPING1 SERPINH1 SESN3 SETD1A SEZ6L SFRP1 SFRP4 SFTPD SFXN5 SGCG SGCZ SGO1 SGPP2 SGSM1 SH2D1B SH3BGRL2 SH3BP5 SH3D19 SH3PXD2A SH3TC2 SHANK1 SHC4 SHLD1 SHMT1 SHPK SIDT1 SIGLEC1 SIGLEC5 SIM1 SIMC1 SIPA1 SIPA1L1 SIPA1L2 SIPA1L3 SIRPB2 SIRT3 SIRT5 SLC10A2 SLC10A7 SLC12A8 SLC14A1 SLC14A2 SLC15A2 SLC16A5 SLC16A7 SLC16A9 SLC17A6 SLC1A1 SLC1A2 SLC1A4 SLC24A2 SLC24A3 SLC25A21 SLC25A29 SLC25A33 SLC26A11 SLC26A5 SLC27A1 SLC28A1 SLC2A12 SLC2A9 SLC35C1 SLC35F1 SLC35F3 SLC35F4 SLC37A1 SLC39A1 SLC39A11 SLC39A12 SLC3A2 SLC44A5 SLC45A2 SLC4A10 SLC4A4 SLC5A12 SLC5A4 SLC5A6 SLC60A2 SLC6A11 SLC6A5 SLC7A1 SLC7A5 SLC9A9 SLC9C2 SLCO1B1 SLCO2B1 SLCO3A1 SLF2 SLFN11 SLIT3 SMG1 SMG6 SMIM14 SMOC2 SMURF2 SMYD2 SMYD3 SMYD4 SNAP91 SNAPC4 SND1 SNRNP200 SNTG1 SNX1 SNX19 SNX25 SNX29 SOBP SOCS2 SOCS4 SORBS1 SORBS2 SORCS1 SORCS2 SORCS3 SORL1 SOS1 SOX5 SP100 SP3 SPAG16 SPATA13 SPATA18 SPATA33 SPATA7 SPC25 SPECC1L SPEN SPINK5 SPIRE1 SPMIP2 SPOCK3 SPPL2C SPRED2 SPSB1 SPTB SPTBN1 SPTBN5 SPTLC2 SPTLC3 SPTY2D1 SQOR SRD5A1 SRD5A3 SREBF1 SREBF2 SRGAP1 SRL SRRM4 SSBP2 SSBP3 SSUH2 ST14 ST18 ST3GAL1 ST6GAL2 ST6GALNAC3 ST8SIA1 ST8SIA2 STAB2 STAC STARD13 STARD5 STAU2 STIM2 STK10 STK32A STK32B STK32C STOM STOML3 STOX1 STPG2 STX4 STX8 SUCLG1 SULF1 SUN2 SV2C SVOP SYK SYN3 SYNDIG1 SYNE1 SYNE2 SYNPO2 SYT1 SYT10 SYT6 SYT7 SYT9 TAB1 TACC2 TACR1 TADA1 TAFA1 TAFA2 TAFA4 TAL1 TANC1 TAOK1 TARBP1 TAS1R2 TASOR TASOR2 TBC1D1 TBC1D2 TBC1D22A TBC1D8 TBCD TBPL2 TBX15 TBX6 TCF12 TCF4 TCF7L2 TEAD1 TEAD4 TECTA TEKTL1 TENM2 TENM4 TERF2IP TESC TET1 TEX14 TEX15 TEX29 TGFA TGFB1I1 TGFBR3 THADA THOC1 THRB THSD4 THSD7A TIA1 TIAM1 TIGAR TIMM44 TJP1 TLCD4 TLE1 TLR10 TM4SF20 TM9SF2 TMBIM4 TMC1 TMC2 TMC3 TMCC3 TMED10 TMEM117 TMEM119 TMEM123 TMEM131 TMEM132B TMEM132D TMEM143 TMEM163 TMEM207 TMEM229B TMEM248 TMEM258 TMEM268 TMEM44 TMEM70 TMEM71 TMEM87A TMEM87B TMPRSS11B TMPRSS11D TMPRSS15 TMPRSS7 TMTC1 TMX4 TNFAIP8 TNFRSF10A TNFRSF10C TNFRSF11A TNFSF10 TNIP3 TNKS TNNI1 TNNI3K TNRC18 TNRC6B TNRC6C TOB2 TOM1L2 TOMM7 TOP2A TOP3A TOX TOX2 TP63 TP73 TPK1 TPO TPRG1 TRAK1 TRAK2 TRAP1 TRAPPC9 TRERF1 TRIM14 TRIM2 TRIM31 TRIM34 TRIM6-TRIM34 TRIM67 TRIM71 TRIM9 TRIO TRIP11 TRIP4 TRIT1 TRMT9B TRPC6 TRPM1 TRPM3 TRPM8 TRPS1 TRPV1 TRPV3 TSC22D1 TSC22D2 TSGA10 TSHR TSHZ3 TSNARE1 TSPAN18 TSPAN19 TSPAN5 TSPO TTC19 TTC27 TTC39C TTC7A TTLL12 TTLL9 TUB TUBGCP5 TULP1 TWF2 TXNDC11 TXNRD1 TXNRD2 TYW1 UBASH3B UBE2F UBE2U UBR5 UGT2A1 UGT2A2 UHRF1 ULK4 UMOD UNC119B UNC13A UNC13C UNC5C UNC5D UNC80 UNKL UPK1A UPP2 USH2A USHBP1 USP14 USP47 USPL1 UST UTRN UTS2B VANGL1 VAPB VAV1 VAV2 VAV3 VGLL4 VIT VKORC1 VLDLR VNN2 VPS16 VPS25 VPS39 VPS41 VPS8 VSNL1 VSTM4 VWA3B WAC WASF1 WASF3 WDFY3 WDFY4 WDHD1 WDR36 WDR72 WDR74 WDR91 WHRN WIF1 WIPF1 WIPI2 WLS WNT2 WNT7A WWOX WWP1 WWP2 WWTR1 XKR3 XKR4 XKR6 XRCC4 XRCC5 XYLT1 XYLT2 YWHAQ ZAP70 ZBTB16 ZBTB17 ZBTB20 ZBTB7C ZC3H14 ZC3H18 ZC3H6 ZC3H7A ZC3H7B ZCCHC10 ZCCHC2 ZFAND6 ZFAT ZFHX3 ZFHX4 ZFP64 ZIC5 ZMAT4 ZMAT5 ZMIZ1 ZNF101 ZNF132 ZNF133 ZNF215 ZNF232 ZNF276 ZNF280B ZNF280D ZNF317 ZNF324B ZNF383 ZNF385B ZNF385D ZNF407 ZNF454 ZNF462 ZNF473 ZNF516 ZNF532 ZNF540 ZNF571 ZNF577 ZNF585B ZNF592 ZNF608 ZNF613 ZNF616 ZNF618 ZNF626 ZNF644 ZNF682 ZNF70 ZNF704 ZNF804A ZNF804B ZNF827 ZSWIM8
Column: pgen.1002355.s010.xls-Bayenv-Supplemental_Table_S6_Genes_having_at_least_one_significantly_associated_SNP_ranked_Bayes_factor_0_995_for_one_variable_for_each_environmental_class
Caption: ones obtained using the Mantel test procedure. In general, the results are very consistent (**Table S6**)  Genes having at least one significantly associated SNP with Bayenv software (ranked Bayes factor >0.995) for one variable for each environmental class.(XLS)  Click here for additional data file

Genes (2374): A2ML1 AACS AASS ABAT ABCA13 ABCA4 ABCB5 ABCC1 ABCC11 ABCC2 ABCC4 ABCC6 ABCD4 ABCG1 ABHD1 ABHD12B ABI3BP ABL2 ABLIM3 ABR ABTB2 ABTB3 ACACB ACADL ACBD5 ACCS ACER2 ACLY ACOT12 ACOX3 ACSF3 ACSL1 ACSL6 ACSM2B ACSS2 ACYP2 ADAM10 ADAM12 ADAM2 ADAM22 ADAM8 ADAMTS16 ADAMTS17 ADAMTS18 ADAMTS19 ADAMTS2 ADAMTS20 ADAMTS9 ADAMTSL4 ADARB1 ADAT1 ADCY1 ADCY5 ADCY8 ADCY9 ADGRD1 ADGRE2 ADGRG7 ADGRL3 ADRA1A ADRA1B ADRA1D ADRB2 ADTRP AFAP1 AFAP1L1 AFF3 AFG2A AFM AGAP1 AGAP2 AGBL1 AGBL4 AGPAT1 AGPAT2 AGPAT3 AGPAT4 AGPS AGTPBP1 AIF1L AKAP12 AKAP7 AKR1A1 AKT3 ALAD ALCAM ALDH16A1 ALDH1A1 ALDH1L1 ALDH9A1 ALK ALPK1 ALPK2 AMACR AMDHD1 ANGPT2 ANGPT4 ANK3 ANKFN1 ANKFY1 ANKH ANKMY1 ANKMY2 ANKRD11 ANKRD12 ANKRD26 ANKRD27 ANKRD33 ANKS1A ANKS1B ANO1 ANO2 ANO3 ANO4 ANO6 ANTXR1 ANXA10 ANXA6 ANXA7 AOC3 AOPEP AP2A1 AP2S1 AP3B1 APBA1 APBA2 APLF APOA2 APOL3 ARFGAP2 ARHGAP15 ARHGAP20 ARHGAP24 ARHGAP26 ARHGEF10 ARHGEF10L ARHGEF15 ARHGEF17 ARHGEF28 ARHGEF3 ARID1B ARID3A ARID3B ARID5B ARK2C ARMC2 ARMC9 ARMH4 ARSG ARSK ART1 ARV1 ARVCF ASB3 ASH2L ASIC2 ASIC5 ASPH ASTL ASTN2 ATG16L1 ATG2B ATG5 ATG7 ATMIN ATOH8 ATP10A ATP1A2 ATP2A2 ATP2A3 ATP2B2 ATP2C2 ATP4A ATP5F1A ATP6V0A4 ATP6V0D2 ATP6V1B2 ATP8B4 ATP9B ATRN ATXN1 ATXN10 ATXN2L ATXN7L1 AURKC AUTS2 AVL9 B3GALT1 B3GAT2 B3GLCT B3GNT5 B4GALNT3 BAALC BABAM2 BACC1 BACH1 BACH2 BAK1 BAZ1B BAZ2B BCAS1 BCAS3 BCAS4 BCAT1 BCKDHB BCL2 BCL6 BCR BEND3 BEST1 BEST3 BICC1 BICD1 BLTP1 BMAL1 BMAL2 BMP6 BMPR1A BNC2 BORCS5 BPI BPIFC BRD10 BRIP1 BSPRY BTBD8 BTBD9 BTG4 C10orf71 C19orf47 C19orf53 C1GALT1 C1QTNF3 C1orf115 C20orf96 C2CD2 C2orf80 C5orf34 C7 CA10 CABLES1 CABP1 CABYR CACNA1A CACNA1C CACNA1E CACNA1H CACNA2D1 CACNA2D2 CACNA2D3 CACNB2 CACNG3 CACUL1 CADPS CADPS2 CALN1 CALY CAMK1D CAMK2A CAMK2B CAMK4 CAMKK1 CAMKMT CAMTA1 CANT1 CAPN10 CAPN3 CAPN9 CAPRIN1 CAPSL CAPZB CARD11 CARD8 CASP10 CASP3 CASP4 CASR CATSPERE CAVIN4 CBLB CC2D2A CCBE1 CCDC102B CCDC13 CCDC148 CCDC178 CCDC191 CCDC3 CCDC33 CCDC40 CCDC50 CCDC57 CCDC69 CCDC83 CCDC85A CCDC88C CCDC97 CCHCR1 CCL28 CCL5 CCM2 CCNG1 CCNJL CCNYL1 CCR3 CCR6 CCR9 CCSER2 CD22 CD226 CD247 CD44 CD59 CDC42BPA CDC42BPB CDC5L CDH10 CDH13 CDH2 CDH23 CDH4 CDH6 CDH8 CDH9 CDHR5 CDK13 CDK17 CDKAL1 CDS2 CDYL CECR2 CELF1 CELF2 CELF4 CELF5 CELSR3 CENPN CENPO CEP112 CEP128 CEP15 CEP72 CERKL CERS3 CERS5 CFAP100 CFAP263 CFAP54 CFAP61 CFAP69 CFAP70 CGNL1 CHCHD3 CHD2 CHD9 CHERP CHKA CHMP7 CHN1 CHN2 CHRNA7 CHST5 CHST8 CHST9 CHSY3 CHUK CHURC1 CILK1 CLASP2 CLCA1 CLCA2 CLCN3 CLCNKB CLDN10 CLEC16A CLEC3B CLEC7A CLGN CLIC5 CLINT1 CLK3 CLMB CLN8 CLNK CLPB CLPTM1L CLSTN2 CLSTN3 CLUL1 CLVS1 CLYBL CMC2 CMIP CMTM4 CMTM6 CMTM8 CNBD1 CNBD2 CNGA3 CNGB1 CNOT2 CNP CNTLN CNTN1 CNTN2 CNTN3 CNTN4 CNTN5 CNTN6 CNTNAP2 CNTNAP4 CNTNAP5 COBLL1 COCH COG5 COL11A2 COL12A1 COL13A1 COL14A1 COL15A1 COL17A1 COL19A1 COL21A1 COL22A1 COL23A1 COL26A1 COL27A1 COL4A1 COL4A2 COL4A3 COL6A3 COL6A5 COL6A6 COL8A1 COLEC10 COLEC12 COMMD1 COPG1 COPS7A COQ8A COTL1 COX10 COX7B2 CPE CPEB1 CPED1 CPLX1 CPLX4 CPN1 CPNE1 CPNE3 CPNE4 CPS1 CPT1A CPVL CPXM2 CRACD CRACDL CRADD CRAMP1 CREB3L2 CREB3L3 CREB5 CREBRF CRIM1 CRLS1 CRNKL1 CRTC1 CRYGC CRYL1 CS CSF1R CSGALNACT1 CSMD1 CSMD2 CSMD3 CSN1S1 CSTPP1 CTBP2 CTC1 CTIF CTNNA1 CTNNA2 CTNNA3 CTNNBIP1 CTNND2 CTSV CTTNBP2 CUBN CUL1 CUL3 CUL4A CUL9 CUX1 CWF19L1 CXCL12 CXCR5 CYBRD1 CYFIP1 CYP26B1 CYP3A4 CYP4F12 CYRIA CYTIP CYYR1 DAAM1 DAB1 DAB2IP DACH1 DAO DAP DAPK1 DAPK2 DAPP1 DBH DCC DCTN2 DCUN1D4 DDX18 DDX60L DECR1 DEFB125 DENND1A DENND2A DENND3 DEPTOR DERA DEUP1 DGKB DGKD DGKH DHCR7 DHRS11 DIAPH3 DIP2A DIP2B DIP2C DISC1 DKK2 DLC1 DLEC1 DLG2 DLGAP1 DLGAP2 DLGAP4 DMBX1 DMRT1 DMXL2 DNAH11 DNAH2 DNAH3 DNAH7 DNAH8 DNAH9 DNAI1 DNAI3 DNAI4 DNAJB12 DNAJC25-GNG10 DNAJC5 DNAJC5B DNAJC6 DNAJC7 DNAJC9 DNER DNM2 DNM3 DNMT1 DNPEP DOCK1 DOCK10 DOCK2 DOCK3 DOCK4 DOCK5 DOCK6 DOCK8 DOK5 DOK6 DOT1L DPF3 DPH5 DPP10 DPP6 DPY19L4 DPYD DPYSL5 DRC10 DRC8 DSC2 DSCAM DSCAML1 DSE DST DSTYK DTD1 DTNA DTNB DUOX2 DYM DYNC1I1 DYNC1LI1 DYNC2I1 DYNLT2 DYNLT5 DYSF DYTN DZANK1 E2F3 EBF1 EBF2 EBF3 ECD EDEM1 EDEM2 EEA1 EEF2K EFCAB6 EFR3B EFTUD2 EGFL8 EGFLAM EGFR EHD2 EHHADH EID1 EIF2AK4 EIF3L EIF4E3 EIF4ENIF1 EIPR1 ELAVL2 ELAVL4 ELMO1 ELOVL6 ELOVL7 EMC8 EML3 EML4 ENHO ENOPH1 ENOX1 ENPP2 ENPP6 ENTREP1 EPB41L1 EPB41L2 EPB41L4A EPHA3 EPHA4 EPHA6 EPHA7 EPHB1 EPHB2 EPHB6 EPN2 EPS8 EPSTI1 ERBB4 ERBIN ERC1 ERC2 ERCC6L2 ERG ERICH1 ERLEC1 ERN2 ERP27 ERRFI1 ESR1 ESRRB ESRRG ESYT2 ETS1 ETV1 ETV6 EVC EXOC2 EXOC4 EXOC6 EXOC6B EXT1 EXTL3 F10 F13A1 F2 F2RL1 FAF1 FAM110B FAM114A1 FAM117B FAM120A FAM124A FAM124B FAM135B FAM13A FAM13C FAM149B1 FAM178B FAM184A FAM20B FAM217A FAM234B FAM53B FAM89A FANCE FANCM FARP1 FARS2 FASLG FAT4 FAXC FBN3 FBXL2 FBXL7 FBXO11 FBXO21 FBXO4 FBXW2 FBXW7 FCHO1 FCHO2 FCHSD2 FER FER1L6 FERMT1 FERRY3 FFAR2 FFAR4 FGD5 FGD6 FGF1 FGFR2 FGGY FHIT FHL2 FHOD3 FKBP14 FLAD1 FLI1 FLT3 FMN1 FMNL1 FNBP1 FNDC3B FNTB FOCAD FOXI2 FOXN3 FOXP1 FPR2 FRAS1 FREM1 FREM2 FRK FRMD4A FRMD5 FRMD6 FRMPD1 FRYL FSHR FSIP1 FSTL4 FSTL5 FUS FUT9 GABBR2 GABRA4 GABRB1 GABRB3 GABRG3 GABRR2 GADD45B GALNT10 GALNT13 GALNT14 GALNT17 GALNT18 GALNTL6 GANC GAP43 GAREM1 GARIN1A GAS2 GAS7 GASK1B GATA4 GBA3 GBE1 GCAT GCG GCKR GDNF GEMIN5 GFRA1 GFRA2 GFRAL GGA2 GID4 GIGYF1 GIGYF2 GJA9 GJC3 GK5 GLB1L2 GLDN GLI1 GLI2 GLIS1 GLIS3 GLRB GLT1D1 GLUD1 GLUL GMDS GML GNAI1 GNAO1 GNG12 GPAM GPATCH2L GPBP1L1 GPC5 GPC6 GPD2 GPM6A GPR107 GPR137B GPR158 GPR176 GPR39 GPSM2 GRB10 GRHL1 GRHL2 GRIA1 GRIA4 GRID1 GRID2 GRIK1 GRIK2 GRIK3 GRIK5 GRIN2A GRIN2B GRIN3B GRK3 GRK5 GRK6 GRM1 GRM4 GRM5 GRM7 GRM8 GRXCR1 GSAP GSDMB GSDME GSG1 GSG1L GSK3A GSTA4 GTF2A1L GTF2H1 GTPBP1 GUCY2C GUCY2D H6PD HABP2 HACD2 HACL2 HADHB HAL HAO1 HAS3 HAUS1 HCN1 HCRTR2 HDAC2 HDAC4 HDAC9 HDLBP HEATR9 HEBP2 HECTD4 HECW1 HECW2 HEG1 HELLS HELZ2 HEMGN HHLA2 HIF1A HIP1 HIPK2 HIVEP1 HIVEP2 HK1 HLA-DOA HLA-DPA1 HLCS HLF HMCN1 HMGCLL1 HNF1A HNRNPLL HNRNPUL1 HOXA11 HPCAL1 HPF1 HPN HPS5 HRH1 HS1BP3 HS3ST4 HS6ST3 HSD17B12 HSD17B2 HSD17B3 HSD17B4 HSF2 HSPA4 HSPH1 HTATIP2 HTR1E HTR4 HTRA1 HTRA3 HYDIN IBSP ICE1 ID4 IDO2 IFI30 IFIH1 IFT140 IGDCC3 IGF1 IGF1R IGF2 IGF2BP1 IGF2BP2 IGF2BP3 IGF2R IGSF10 IGSF21 IGSF5 IGSF9B IKZF3 IL12A IL12RB1 IL12RB2 IL17REL IL18BP IL1R1 IL33 IL36B IL36G IL7R IMMP2L IMPA2 INHBC INIP INPP5A INPP5E INSC INSIG2 INTS13 INTS3 INTS8 IPCEF1 IPO8 IQCC IQCN IQGAP2 IRAK2 IRF2 IRS2 ISX ITFG1 ITGA11 ITGA8 ITGA9 ITGAE ITGB1 ITGB3 ITGB5 ITGB8 ITIH2 ITIH5 ITK ITPK1 ITPR1 ITPR2 ITPRID1 ITSN1 ITSN2 JAG1 JAZF1 JMJD1C JMY JPH2 JPH3 KANK1 KANSL1L KANSL2 KAT2B KATNAL1 KATNIP KBTBD12 KCNA6 KCNB1 KCND2 KCND3 KCNG3 KCNH5 KCNH7 KCNH8 KCNIP1 KCNIP3 KCNIP4 KCNJ1 KCNJ6 KCNK10 KCNK13 KCNK2 KCNMA1 KCNMB2 KCNMB3 KCNMB4 KCNN3 KCNQ1 KCNQ5 KCNU1 KCTD1 KCTD16 KCTD5 KDM2A KDM4C KDSR KHDRBS2 KIAA0586 KIAA0825 KIAA1217 KIAA1755 KIAA1958 KIDINS220 KIF16B KIF1B KIF21B KIF23 KIF26B KIF3A KIF5A KIF5B KIF6 KIRREL1 KIRREL3 KIT KLF12 KLF7 KLHL1 KLHL14 KLHL26 KLHL28 KLHL31 KLK14 KLRK1 KMT2C KMT2E KNSTRN KRABD2 KRAS KRT4 KRT72 KRT78 KSR2 L3MBTL3 L3MBTL4 LAIR1 LAMA1 LAMA2 LAMA3 LAMC1 LAMC2 LAMP3 LARGE1 LARP6 LARS1 LASP1 LBH LCN10 LCT LDAH LDB2 LDB3 LDLRAD3 LDLRAD4 LECT2 LEKR1 LEMD1 LEPR LEPROT LGI2 LGMN LHCGR LHFPL3 LHFPL4 LHFPL6 LHPP LHX2 LHX4 LHX8 LILRA1 LIMCH1 LIMS2 LINGO1 LINGO2 LIPA LIPC LIPG LITAF LIX1 LMBR1 LMCD1 LMNB1 LMNB2 LMNTD2 LMO3 LMTK1 LMX1B LNPK LNX1 LOXL2 LPAR1 LPIN1 LPO LPP LRBA LRGUK LRIG3 LRMDA LRP11 LRP1B LRP8 LRRC1 LRRC28 LRRC4C LRRC56 LRRC7 LRRC74A LRRC8B LRRFIP2 LRRK1 LRRN1 LSAMP LSM14A LTBP1 LTBP4 LURAP1L LUZP1 LUZP2 LY6G5B LY75 LY86 LYPD5 LYPD6B LYZL2 MACF1 MACROD2 MAGI1 MAGI2 MAL MAMDC2 MAML2 MAN1A1 MAN1C1 MANEA MAP2 MAP2K6 MAP3K13 MAP3K14 MAP3K19 MAP3K5 MAP3K7 MAP3K7CL MAP4K1 MAP7 MAP9 MAPK10 MAPK13 MAPK4 MAPRE1 MARCO MARK1 MARK4 MAST2 MAST4 MAX MB21D2 MBD2 MBD3 MBD5 MBNL2 MBTPS1 MCCC2 MCF2L2 MCM3AP MCM5 MCPH1 MCTP1 MCTP2 MCUB MDFI MDFIC MDGA2 MECOM MED12L MED15 MED26 MED27 MEF2A MEGF11 MEGF8 MEIOB MEIS2 MEMO1 METTL25 METTL5 MFAP5 MFHAS1 MGAT4A MGAT4C MGAT5 MGAT5B MGMT MGRN1 MGST3 MIB1 MICAL2 MIDEAS MIGA2 MINDY2 MIPEP MITF MKX MMD MMP16 MMP24 MMS22L MNS1 MORN1 MPP2 MPP7 MPPED1 MPRIP MPZL1 MRAP2 MRRF MRTFA MRTFB MSANTD3 MSH4 MSH6 MSI2 MSMB MSRA MSRB3 MTA3 MTCL1 MTCL3 MTFMT MTHFD1L MTMR3 MTR MTRR MTSS1 MUC15 MUCL3 MUSK MVB12B MVP MXRA7 MYCBPAP MYEF2 MYH10 MYH11 MYH14 MYH2 MYLK MYO10 MYO16 MYO1D MYO1E MYO1H MYO3B MYO5B MYO7A MYO9B MYOM3 MYRIP MYT1L NAALADL2 NACC2 NADSYN1 NALCN NALF1 NASP NAT10 NAV1 NAV2 NAV3 NBAS NBEA NCALD NCAM1 NCAM2 NCEH1 NCKAP1L NCKAP5 NCS1 NDRG4 NDST1 NDST3 NDST4 NDUFAF2 NDUFAF5 NDUFB10 NDUFS5 NEBL NECTIN1 NECTIN4 NEDD4L NEGR1 NEK1 NELL1 NELL2 NEO1 NF1 NFAM1 NFASC NFAT5 NFIB NID2 NINL NIPAL2 NKAIN2 NKD1 NLGN1 NLK NLN NLRC5 NLRP5 NMI NMNAT3 NNT NOD1 NOL10 NOL4 NOP9 NOS1AP NOS2 NPAP1 NPAS3 NPDC1 NPLOC4 NPR1 NPSR1 NR1I2 NR3C1 NR3C2 NRAP NRBF2 NRCAM NRG1 NRG2 NRG3 NRSN2 NRXN1 NRXN3 NSMCE2 NT5DC1 NT5M NTM NTN4 NTRK3 NUDT13 NUDT3 NUP214 NUP37 NUP50 NXN NXPH1 NXPH4 NYAP2 OBSCN OBSL1 OCA2 OLFM2 OLFML2A OPALIN OPCML OPRK1 OPRM1 OR4C11 OR4D6 OR4L1 OR52N4 OR6Q1 OR7A5 OR9Q1 ORC4 OSBP2 OSBPL10 OSBPL6 OSMR OTUB2 OTUD3 OTULIN OVCH1 OVOL2 P2RX5 P2RY12 PACRG PACS1 PAGR1 PAH PAICS PAIP2B PAK5 PAK6 PALB2 PALLD PALM2AKAP2 PAPLN PAPPA PAPSS1 PAQR5 PARD3 PARL PARM1 PARP4 PARP8 PARVA PARVB PARVG PATJ PATL1 PAX6 PBX1 PCCA PCDH15 PCDHB3 PCDHGA1 PCDHGA10 PCDHGA11 PCDHGA12 PCDHGA2 PCDHGA3 PCDHGA4 PCDHGA5 PCDHGA6 PCDHGA7 PCDHGA8 PCDHGA9 PCDHGB1 PCDHGB2 PCDHGB3 PCDHGB4 PCDHGB5 PCDHGB6 PCDHGB7 PCDHGC3 PCDHGC4 PCDHGC5 PCGF3 PCID2 PCM1 PCNT PCOLCE2 PCSK6 PDCD5 PDCD6IP PDE10A PDE1A PDE1C PDE3A PDE4B PDE4C PDE4D PDE6B PDE6C PDE6D PDE7B PDE8B PDE9A PDGFC PDGFD PDHX PDIA2 PDIA5 PDPN PDSS2 PDZRN3 PEBP4 PEG10 PEPD PERP PEX2 PGCKA1 PGGT1B PGLYRP4 PGR PHACTR1 PHACTR2 PHACTR3 PHB1 PHF2 PHF20 PHF21B PHF3 PIBF1 PID1 PIEZO2 PIGB PIGG PIK3C2B PIK3C2G PIK3R3 PIK3R6 PILRB PIP4K2A PIP5K1B PIP5K1C PITPNA PITPNM3 PIWIL2 PIWIL4 PJVK PKD1L2 PKD2L1 PKHD1L1 PKIA PKIB PKN1 PKN2 PKNOX1 PKNOX2 PKP1 PKP4 PLA2G4F PLAAT3 PLB1 PLCB1 PLCB4 PLCE1 PLCG2 PLCL1 PLCXD2 PLCXD3 PLD2 PLEKHA3 PLEKHA5 PLEKHA7 PLEKHA8 PLEKHB2 PLEKHF2 PLEKHG1 PLEKHG4B PLEKHG5 PLEKHG7 PLPPR5 PLSCR2 PLXDC1 PLXDC2 PLXNA2 PLXNA4 PLXNC1 PMEPA1 PMM1 PNLIPRP2 PNLIPRP3 PNPLA1 POC1B PODN POLR3F POM121C PON2 POU2AF2 POU2F2 POU6F2 PPARA PPARGC1B PPFIA2 PPFIA3 PPFIBP1 PPM1B PPM1E PPM1H PPP1R21 PPP1R7 PPP2R2A PPP2R2B PPP3CA PPP3CB PPP4R1 PPP4R4 PPP6R1 PPP6R2 PRDM12 PRDM16 PRDM2 PRDX1 PREPL PREX1 PRG2 PRKACB PRKCA PRKCE PRKCH PRKCI PRKCQ PRKG1 PRKN PRMT2IP PRMT8 PRNP PROK1 PROM1 PROSER2 PRPF18 PRPF4 PRPF40B PRPF8 PRR14 PRR14L PRR16 PRR30 PRR4 PRRX1 PRRX2 PRSS12 PRSS23 PRSS54 PRTG PSCA PSD3 PSEN1 PSMD13 PSMD14 PSME4 PSORS1C1 PSORS1C2 PSTPIP2 PTCHD4 PTGFRN PTK2B PTK6 PTPN1 PTPN3 PTPN5 PTPN7 PTPN9 PTPRB PTPRD PTPRG PTPRJ PTPRK PTPRM PTPRN2 PTPRO PTPRR PTPRS PTPRT PTPRZ1 PVRIG PXDN PXMP4 PXT1 PYGL PYM1 QTMAN QTRT2 R3HDM2 RAB10 RAB11FIP3 RAB31 RAB3B RAB3GAP1 RAB40B RAB8A RABGGTB RAD18 RAD51B RAD54L RAI14 RALGAPA2 RALYL RANBP17 RANBP9 RAP1GAP RAPGEF3 RAPGEF4 RARB RASAL1 RASGRF2 RASGRP3 RASSF9 RB1CC1 RBBP4 RBBP9 RBFOX1 RBFOX2 RBFOX3 RBM12 RBM15B RBM19 RBM26 RBM27 RBM33 RBM47 RBMS3 RBPMS RCSD1 RECK REEP3 RELCH RELL1 RELN RERG RETREG1 RFC1 RFC3 RFC5 RFFL RFTN1 RFX3 RFX4 RGL1 RGMA RGMB RGS17 RGS3 RGS6 RGS7 RGS8 RHBG RHOBTB1 RHOJ RHPN2 RIMBP2 RIMKLB RIMS1 RIPK1 RIPOR2 RLIG1 RMDN1 RMDN2 RNASEH2B RNASEK RNF115 RNF144A RNLS ROBO1 ROBO2 ROR2 RORA RPAP3 RPGRIP1L RPH3A RPH3AL RPLP2 RPP40 RPS6KA2 RRM1 RSF1 RSPH6A RSU1 RTEL1 RTN1 RUFY3 RUNX1 RUNX1T1 RUNX3 RUSC2 RXRA RYR1 RYR2 RYR3 S100Z SAA2 SACK1A SACK1D SALL2 SAMD4A SAMSN1 SAMTOR SAP130 SATB2 SAXO6 SBF1 SBNO2 SCAF4 SCAI SCAPER SCARA5 SCARB1 SCARF1 SCD5 SCFD1 SCFD2 SCGN SCHIP1 SCIN SCML4 SCN3A SCN5A SCP2 SCPEP1 SCRN1 SCRN3 SCUBE1 SDC1 SDC2 SDCCAG8 SDF4 SDK1 SEC14L5 SEC16A SEC24D SEC31B SELENOP SELP SEMA3A SEMA3C SEMA3D SEMA5A SEMA6A SEMA7A SENP1 SERINC1 SERINC5 SERPINI1 SERTAD1 SESN3 SETD1A SETX SEZ6L2 SF3B2 SF3B3 SFI1 SFMBT1 SFMBT2 SFTPB SGCB SGCD SGCZ SGIP1 SGMS1 SGMS2 SGSM1 SGSM3 SH2B1 SH2D3A SH3BP4 SH3GL1 SH3GL2 SH3GL3 SH3GLB1 SH3PXD2A SH3RF2 SH3TC2 SHANK2 SHB SHC1 SHC3 SHC4 SHLD1 SHROOM3 SIAH2 SIAH3 SIGLEC10 SIGLEC6 SIGLEC8 SINHCAF SIPA1L3 SKIL SLA SLAMF1 SLAMF8 SLC12A1 SLC12A8 SLC14A2 SLC16A12 SLC17A4 SLC17A6 SLC1A1 SLC1A2 SLC1A4 SLC1A7 SLC22A23 SLC22A4 SLC22A6 SLC22A8 SLC23A2 SLC24A2 SLC24A3 SLC24A5 SLC25A13 SLC25A21 SLC25A35 SLC26A7 SLC27A6 SLC28A1 SLC2A13 SLC34A1 SLC35F3 SLC38A11 SLC39A11 SLC39A8 SLC44A3 SLC44A4 SLC45A2 SLC4A10 SLC4A4 SLC52A3 SLC66A2 SLC71A2 SLC7A1 SLC7A7 SLC8A1 SLC9A9 SLC9D1 SLCO1B1 SLCO1B3-SLCO1B7 SLCO2A1 SLCO3A1 SLCO4A1 SLFN13 SLIT2 SLIT3 SLX4IP SMAD2 SMAD3 SMAD9 SMAP1 SMARCA2 SMARCA4 SMC5 SMC6 SMOC2 SMOX SMYD3 SNAPC4 SNPH SNRPN SNTB1 SNTB2 SNTG1 SNTN SNX13 SNX18 SNX24 SNX29 SNX3 SNX30 SNX7 SNX9 SOCS6 SORBS1 SORBS2 SORCS2 SORCS3 SORL1 SOX5 SOX6 SP110 SPAG16 SPAM1 SPARCL1 SPATA16 SPATA18 SPATA9 SPEF2 SPG7 SPOCK1 SPOCK3 SPPL3 SPTLC3 SQOR SRCAP SRD5A2 SRF SRGAP1 SSPN SSTR4 ST18 ST6GALNAC3 ST7 ST8SIA2 STAB2 STAG3 STAT1 STAT6 STEAP3 STIMATE STK3 STK32A STK32B STK33 STK39 STOX1 STPG1 STRIP1 STRN STRN3 STX3 STX8 STXBP5 STXBP5L STXBP6 SUGCT SULF2 SUMF1 SUPT3H SUSD1 SV2C SVIL SVOP SVOPL SWAP70 SYCE1 SYN2 SYN3 SYNE1 SYNGAP1 SYNJ2 SYNPO2 SYT1 SYT14 SYT2 SYT7 SYT9 TACC1 TACC2 TACC3 TAF1B TAF1C TAF4 TAFA1 TAFA2 TAFA4 TAFA5 TANC1 TANGO2 TANGO6 TANK TARBP1 TAS1R1 TASOR TASP1 TATDN2 TBC1D1 TBC1D16 TBC1D22A TBC1D22B TBC1D23 TBC1D31 TBC1D4 TBC1D8 TBCK TBL1XR1 TBX15 TBX20 TBXAS1 TC2N TCERG1L TCF12 TCF20 TCF4 TCF7 TCP10L TDRD12 TDRD7 TEC TECTA TEDDM1 TEK TENM2 TENM4 TERF2 TERT TESC TESPA1 TEX10 TEX2 TEX9 TFAP2D TFDP2 TFIP11 TG TGFBR3 TGFBRAP1 TGM2 TGM3 THADA THEMIS THRB THSD7A THSD7B TIAM1 TINAG TJP1 TJP3 TK1 TLCD4 TLE4 TLE5 TLL2 TLN2 TLR10 TM7SF3 TMC1 TMCO1 TMCO4 TMED6 TMEFF2 TMEM116 TMEM132B TMEM132D TMEM135 TMEM154 TMEM163 TMEM168 TMEM181 TMEM214 TMEM217 TMEM260 TMEM268 TMEM44 TMEM63B TMEM91 TMOD1 TMPRSS11B TMPRSS11F TMTC1 TMTC2 TNFAIP8 TNFRSF11A TNFRSF1A TNFRSF1B TNFRSF21 TNIK TNK2 TNKS TNNI3K TNPO1 TNRC6B TNS1 TNS3 TOGARAM1 TOGARAM2 TOLLIP TOM1 TOP2B TOR1AIP2 TOX TOX2 TP63 TP73 TPCN2 TPK1 TPM1 TPST1 TRAF7 TRAFD1 TRAPPC10 TRAPPC8 TRAPPC9 TRDMT1 TRIM14 TRIM31 TRIM4 TRIM6 TRIM6-TRIM34 TRIM61 TRIP10 TRMO TRMT44 TRMT9B TRNT1 TRPC7 TRPM2 TRPM3 TRPV2 TSC22D4 TSG101 TSHR TSHZ2 TSHZ3 TSPAN18 TSPAN5 TSPAN9 TTC1 TTC13 TTC27 TTC29 TTC39B TTC7A TTC7B TTLL1 TTLL3 TTLL5 TTLL9 TTN TUBGCP2 TUBGCP5 TULP1 TULP4 TUSC3 TXNDC8 TXNL4B TYR TYROBP TYRP1 U2AF2 UBA2 UBAP2 UBASH3A UBE2E2 UBE2G2 UBE2J2 UBE3B UBL7 UBN2 UBQLN4 UCK2 UGGT2 UGT1A10 UGT1A3 UGT1A4 UGT1A5 UGT1A6 UGT1A7 UGT1A8 UGT1A9 UGT2A1 UGT2A2 ULK2 ULK4 UMODL1 UNC13B UNC13C UNC50 UNC5C UNC80 USB1 USP31 USP37 USP43 UST UTS2B UVRAG UXS1 VAC14 VAT1L VAV2 VGLL4 VIRMA VPS13B VPS16 VPS33B VPS37B VPS39 VPS4A VPS53 VSIR VSNL1 VSTM4 VSX2 VTA1 VTI1A VWF WAC WBP11 WDFY2 WDFY4 WDR25 WDR27 WDR33 WDR35 WDR7 WDR72 WDR93 WFS1 WHRN WNK2 WNT2 WNT4 WNT8B WRAP53 WWC2 WWOX WWP2 WWTR1 XIRP1 XIRP2 XKR3 XKR4 XYLB XYLT1 XYLT2 YME1L1 ZAN ZBTB20 ZBTB44 ZBTB8A ZC2HC1B ZC3H18 ZCCHC14 ZEB2 ZFAND3 ZFHX3 ZFP64 ZFPM2 ZFR ZFYVE1 ZFYVE26 ZFYVE9 ZGPAT ZMAT4 ZMIZ1 ZNF142 ZNF22 ZNF236 ZNF24 ZNF277 ZNF283 ZNF287 ZNF30 ZNF324B ZNF37A ZNF385B ZNF407 ZNF415 ZNF423 ZNF431 ZNF444 ZNF484 ZNF485 ZNF500 ZNF512 ZNF516 ZNF521 ZNF532 ZNF536 ZNF550 ZNF578 ZNF638 ZNF644 ZNF681 ZNF706 ZNF709 ZNF710 ZNF718 ZNF787 ZNF804B ZNF827 ZNHIT2 ZPLD1 ZRANB3 ZSCAN1 ZSWIM2 ZZEF1
Column: pgen.1002355.s010.xls-Bayenv-Unnamed_1

Paper: PMC3207877 (part 1 of 2)
